Gene lists read by software from the paper's tables and supplementary files (Rummagene). Names were converted to human gene symbols, whatever the organism studied; row order is not kept.

Genes (628): BMAL1 RUNX3 CEP290 MBTPS1 SLC12A5 YAP1 GSTZ1 MAP1LC3B CUL9 SLC25A10 KDM3B KRAS PRRX2 ABCC5 YTHDC2 COQ2 TES ATF3 KAT5 USP35 ELOC FLT3 TRIM69 TRPV4 NOTCH2 HECW1 DDR2 ATF2 SLC39A7 FOXC1 CDH4 FXN KRT16 CDC25A PEDS1 PLAUR G6PD STOML2 CDK1 MEF2C CST4 CSTA EGFR PTGS2 SSBP1 RNF182 LRFN5 FADS2 GCLC STK11 CHMP6 PTEN ERBB2 COXFA4 FMR1 GSS SOD1 ETFA ATP5F1B FASTKD4 CD44 TXNRD1 SLC39A8 HNF4A H1-1 RPL7 ACADSB SERPINB12 AIFM2 EFEMP1 TBK1 ADIPOR1 AKR1C1 LTBP2 PRNP LGALS1 UBE2D3 C1QL3 RPS3A HIVEP3 KRT9 YTHDF1 AKR1C2 USP7 HMOX1 ITGB5 STEAP1 SLC2A12 PKM FDX1 SOX15 PFDN6 SPHK1 PARK7 STEAP3 CYB5R1 KRT10 PRKCB CKB HSPG2 H2BC12 CTSE SQSTM1 H1-10 ALOX15 RBMX IDH1 CIRBP TAX1BP1 HECTD3 PRDX1 USP14 ASAH2 ACSL3 ATIC TMEM164 LDHA SOD2 SLC27A4 ANKRD1 SCD HCAR1 HSPB1 IREB2 HMGCR CHMP5 MEX3A GPX4 CYLD YWHAE ETV4 COX7A1 DAZAP1 CDKN2A ADSS2 WTAP ATP5F1A HDLBP USP11 SESN2 YTHDC1 NGLY1 FUS PROM2 MYC SETD7 CRIM1 FBLN1 LACTB DKK1 DHODH EMP1 NFE2L1 CUL4A PM20D1 MDH1 CCL5 OTUB1 SHARPIN MARCHF6 NOX4 TIGAR DPP4 FFAR2 PCDHB14 FGF21 TALDO1 PAQR3 OTUD5 PCBP3 CDH2 TRIM7 EIF2AK3 PCSK6 HSPA9 COPZ1 SNAI2 HNRNPC SCARA5 TIMP2 ACSL6 SH3BGRL3 PLA2G6 APP NAMPT LIFR SELENOK ISYNA1 HIPK3 MMP2 CEBPA UFL1 LGMN SETDB1 PCDH7 NFKB1 TP53 MEN1 PIM1 TAGLN LONP1 DCAF8 PCDH20 HMGCS1 SEMA5A JUN P4HA1 PSEN1 C1QTNF6 ATL1 FABP4 PNO1 VDAC1 TTBK2 CCT3 BACH1 GCH1 ZC3H13 CISD1 UTP11 MELTF RACK1 SLC40A1 ADAM15 TYRO3 ISCA2 SNRPB ALDH3A2 KLF11 ARG2 TFRC ALDH7A1 PYCR1 TRIM11 HIF1A FGFR1 ACSL5 TUG1 ACO1 PLTP STYK1 ME1 TRIM26 CP TRPM4 ABCB10 H1-2 SOCS2 FZD7 EZH2 KRT18 RETREG1 CELF2 PGRMC1 ANXA3 HNRNPA2B1 MYOF G3BP1 SPC25 SPTLC1 FXR1 TLR4 ATG16L1 HDDC3 C19orf12 GLS2 WWTR1 PANX1 IBA57 GCLM FOXA2 SQOR ATM HMGB3 CD274 CDKN1A CST1 TUBA1B TCEA1 TFR2 METTL14 TTC7B USP10 KRT6A HNRNPM GSTM3 CD82 ALOX12 SLC47A1 UCHL5 GOT1 ERCC6 DLD HMGCL EIF3H SUMO1 CYP24A1 MDM4 H4C1 CA9 CYBB KRT17 NPEPPS HMGB1 TGFB1 HSPA8 ATG5 CX3CL1 LCN2 ITGA6 ZNF8 ITCH H1-3 CERS6 CTNNB1 SREBF1 FUNDC1 KRT5 NFE2L2 TMED10 H2AX POLE2 PRKAA2 SPCS2 BCAR3 KRT1 MAP1LC3A C8orf76 VIM HJURP KEAP1 PRMT9 AURKA KRT6B PHGDH PCSK9 TNF DNAJC7 LASP1 CSRP2 PTBP1 IRF1 MTCH1 SLC39A14 S100A4 NSUN5 KLF15 AMBRA1 RHOT1 APEX1 MFGE8 FBXW7 TRIM21 MCM5 UBE2J2 H1-5 H2AC1 SLC38A5 ALDH1A3 ZFP36 RELA HELLS RPL8 PHKG2 ALDH1A1 PDK4 TBCA EPHA2 PLXNB2 ZSCAN25 KRT2 FABP1 UBE2N APOC1 H1-4 SGK2 CUL4B SCGB1D2 ANO1 SIRT6 SMARCB1 VDAC3 GABPB1 FHOD1 STC2 MCU MIOX SLC6A14 MITD1 TRIM59 DNMT1 TF NEDD4L ELOB CYGB CHMP1A PDSS2 IFNG ACTR1B HLF SMG9 SIRT1 STC1 POR TECR AKR1C3 NKAP CTNND1 GJA1 GPD2 HTR2B PDGFRB COMMD10 HNRNPD SLC35F2 HSPA5 ITGB8 MAPK8 REST ZNF350 VDAC2 SLC27A5 XBP1 CALCOCO2 PARL CDCA7 BECN1 STUB1 XRCC6 SP1 IDH2 PGAM5 SLC11A1 ASCL4 NPM1 JAM3 TAF15 YME1L1 NAT10 CISD3 ABCF3 UCHL3 AR FBXO31 METTL3 YY2 ENO1 FANCD2 SNCA RBM15 MBOAT7 MYCN GRK4 RBMS1 LPCAT3 STAT3 PPARA BCAP31 SYVN1 ALOX5 WDR76 ECH1 FDFT1 TRIM36 MRPL19 RSL1D1 CTSB SPINK2 RBX1 EIF5 MAP1LC3C FGF4 IGF2BP1 TRIM54 LAMP2 POU6F1 IRF8 PGAM1 KLB FPR2 ACSL1 BAP1 NF2 ATF4 OGDH PDIA4 CREB1 FOSL2 ALB ESR1 SOCS1 MAFG HNRNPA1 TMED8 SKP2 NCOA4 SENP1 SLC1A5 CTH EP300 FTL FTH1 UBE2D2 IL6 MGST1 DPEP1 DUOX1 CASK FOXN4 YTHDF2 SLC25A13 CAPG SQLE SLC3A2 SELENOP KDM1A COX4I1 ADCY10 LTF AHCY RPA3 FSCN1 DECR1 AKT1 PLIN2 GSK3B BNC1 KDM4A GGT1 APOL3 ALG3 CD276 ALKBH5 SLC11A2 PPIF TFCP2L1 GPX3 BGN TIMP1 HRNR INSR CDK14 TYMS NEDD4 TRIM3 SLC7A11 SIRT3 FTMT CAV1 PCBP1 MDM2 SEC24B METTL16 ARPC1A SOX2 IGF2BP3 CBS HACE1 ABCB6 ATF6 SLIRP DPP9 FKBP2 GABARAPL1 DDB1 WDR5 SLC38A1 DNAJB6 ACTB ATG7 LTBP4 KPRP TNFAIP3 NOX1 TNFRSF19 CD59 TFAP2A ACSL4 PCBP2 MAL2 EEF1A1 SHC1 MAT2A ALAS2 AMER1 SERF2 KRT14 NQO1 KLF2 HSDL2 NOL10 MTOR PRKAA1 USF2 NR1H4 CD36 HPCAL1 BIRC5 TRIM6 GPM6A PRDX6 ELAVL1 SPARC ACTR2 BSG COX5B YY1 UBE2G2 GALNT14 PIR CHAC1 DCD PEBP1 CPLX2 PSAP FASN IGFBP7 ZEB1 KDM5C SAT2 HAMP TRPM7 STING1 QSOX1 SAT1 MMD AIM2 SND1
Column: Table1.xlsx-Table_S1-Column1

Paper: PMC12585956
